Paper: PMC9355308
Gene lists read by software from the paper's tables and supplementary files (Rummagene). Names were converted to human gene symbols, whatever the organism studied; row order is not kept.

Column: fgene-13-872186.nxml--Gene_symbol
Caption: details on the prognostic factors based on the seven AS events are provided in **Table 2**  Multivariate Cox analysis of prognostic N6-Methyladenosine-Related AS signatures of each AS typeUGP2SETSDR39U1RPAINRAD52SEH1LGRK6TMEM198CARM1MT1EPARP3POLR2J3NIF3L1IP6K2UQCRQATP5JSEPT4STRA6PSMC3IPNSG1COPS7AINPP4ALRRC23HHLA3CASQ1CHEK1RGRSEPT8CHCHD3NRG1LGALS3FANCD2PSMB7NDRG2MYO19TNFRSF11BCARD8CCDC136DLG3SRGAP1MAPK10PCBP4RAD51NPIPA5MED22ABCC5TMEM107WDR62GGA3PPP1CCTEX9
Genes (50): ABCC5, ATP5PF, CARD8, CARM1, CASQ1, CCDC136, CHCHD3, CHEK1, COPS7A, DLG3, FANCD2, GGA3, GRK6, INPP4A, IP6K2, LGALS3, LRRC23, MAPK10, MED22, MT1E, MYO19, NDRG2, NIF3L1, NPIPA5, NRG1, NSG1, PARP3, PCBP4, POLR2J3, PPP1CC, PSMB7, PSMC3IP, RAD51, RAD52, RGR, RPAIN, SDR39U1, SEH1L, SEPTIN4, SEPTIN8, SET, SRGAP1, STRA6, TEX9, TMEM107, TMEM198, TNFRSF11B, UGP2, UQCRQ, WDR62
